Paper: PMC10777010
Source: Rummagene, which extracts columns of genes from supplementary tables. Genes are given as human symbols even where the study used another organism, and not in the table's order.

Column: main.nxml--MNC; main.nxml--MCC
Caption: (Fig. 5C); Module 3 (score: 3.000) contained 3 nodes and 3 edges (Fig. 5D). **Table 1**  Top ten hub genes obtained by five algorithms of CytohubbaCREBBPBPTFRPL5RPL31EEF1GRPL34RPL36RPS19KMT2C
Genes (9): BPTF, EEF1G, KMT2C, RPL31, RPL34, RPL36, RPL5, RPS19, SRP14

Column: main.nxml--EPC
Caption: (Fig. 5C); Module 3 (score: 3.000) contained 3 nodes and 3 edges (Fig. 5D). **Table 1**  Top ten hub genes obtained by five algorithms of CytohubbaCREBBPBPTFRPL5RPL31EEF1GRPL34RPL36RPS19KMT2C
Genes (9): BPTF, CREBBP, EED, KMT2C, MECOM, MED13L, RPL31, RPL34, SETD1A

Column: main.nxml--DMNC
Caption: (Fig. 5C); Module 3 (score: 3.000) contained 3 nodes and 3 edges (Fig. 5D). **Table 1**  Top ten hub genes obtained by five algorithms of CytohubbaCREBBPBPTFRPL5RPL31EEF1GRPL34RPL36RPS19KMT2C
Genes (9): CREBBP, EEF1G, MED13L, RPL31, RPL34, RPL36, RPL5, RPS19, SRP14

Column: main.nxml--GEGREE
Caption: (Fig. 5C); Module 3 (score: 3.000) contained 3 nodes and 3 edges (Fig. 5D). **Table 1**  Top ten hub genes obtained by five algorithms of CytohubbaCREBBPBPTFRPL5RPL31EEF1GRPL34RPL36RPS19KMT2C
Genes (9): BPTF, CREBBP, EEF1G, KMT2C, RPL31, RPL34, RPL36, RPL5, RPS19
